Paper: PMC7814746
Source: Rummagene, which extracts columns of genes from supplementary tables. Genes are given as human symbols even where the study used another organism, and not in the table's order.

Column: 13148_2020_998_MOESM1_ESM.xlsx-Table_S2-Unnamed_2
Caption: survivors among patients with low SSIGN scores (0–3 range) in two independent cohorts (cohort **1**)  Additional file 1. Table S1: Detailed summary of RRBS QC parameters and patient data from cohort 1, cohort 2, and normal kidney. Table S2: List of differentially methylated CpGs and the gene(s) they are associated with from cohort 1. Table S3: Full list of GO biological pathways to which the 5929 DMCpGs were associated using GREAT. Table S4: List of kidney-related GO biological pathways to which the 5929 DMCpGs were associated using GREAT. Table S5: Full list of canonical pathways to which the 5744 genes obtained from GREAT were associated in IPA. Table S6: List of differentially methylated CpGs and the gene(s) they are associated with from cohort 2. Table S7: List of 43 CpGs separating aggressive from less aggressive KIRC tumors. Table S8: List of PCR and pyrosequencing primers used in this study
Genes (2034): A3GALT2, AADAT, AATF, ABCA2, ABCA7, ABHD12B, ABHD16B, ABL1, ABLIM2, ABR, ABRAXAS2, ABTB3, ACACB, ACADSB, ACAN, ACAP3, ACKR5, ACOT7, ACTA2, ACTN4, ADAM18, ADAM19, ADAM33, ADAMTS10, ADAMTS12, ADAMTS14, ADAMTS15, ADAMTS17, ADAMTS18, ADAMTS2, ADAMTS8, ADAMTSL2, ADAMTSL3, ADAMTSL5, ADAP1, ADARB2, ADCY4, ADCY9, ADD2, ADGRA1, ADGRA2, ADGRA3, ADGRB1, ADGRD1, ADGRD2, ADM2, ADRA1B, AEN, AFAP1, AFG3L2, AGAP1, AGAP3, AGPAT2, AGPAT3, AGPS, AGRN, AHDC1, AHRR, AJM1, AK1, AKAP6, AKAP8, AKAP8L, AKAP9, AKNA, AKNAD1, AKR7A3, AKT1, AKT2, ALDH3A2, ALDH4A1, ALK, ALKBH4, ALOX5, ALPK2, ALPK3, ALPL, ALX1, AMER3, AMH, AMN, ANGPT1, ANHX, ANK1, ANKLE2, ANKRD13C, ANKRD30B, ANKRD44, ANO1, ANO2, ANO7, ANO8, ANO9, ANP32B, ANTKMT, ANXA13, ANXA2, AOC3, AOPEP, AP2A2, AP3B2, AP3D1, AP5B1, AP5Z1, APBA2, APBA3, APCDD1, APCDD1L, AQP1, AQR, ARAP1, ARC, ARG2, ARHGAP22, ARHGAP23, ARHGAP26, ARHGAP27, ARHGAP31, ARHGAP33, ARHGAP39, ARHGAP44, ARHGAP45, ARHGAP5, ARHGEF1, ARHGEF10, ARHGEF16, ARHGEF17, ARHGEF18, ARHGEF4, ARID3A, ARL15, ARL16, ARPC1A, ARRDC1, ARRDC2, ARRDC4, ARTN, ASAP2, ASAP3, ASB1, ASB13, ASB18, ASCL2, ASPSCR1, ASS1, ASTN2, ATG2A, ATL3, ATOH8, ATP11A, ATP13A4, ATP1A3, ATP2A3, ATP2B2, ATP4B, ATP6V0A1, ATP6V0E2, ATP6V1G1, ATP8A2, ATP8B1, ATXN7L2, AURKC, AUTS2, BACE2, BACH2, BAG6, BAHCC1, BAIAP2, BAIAP2L2, BANP, BCAM, BCAR1, BCAS3, BCKDHA, BCL11A, BCL11B, BCL2L10, BCR, BDNF, BGLAP, BHLHE23, BHMT2, BICD2, BICRAL, BIRC7, BLK, BLVRA, BLVRB, BMAL1, BMF, BMP4, BMP6, BMP7, BMP8A, BMPER, BNC1, BOLA2, BORCS5, BPHL, BRD1, BRD3, BRF1, BRI3, BRSK2, BSG, BSN, BSND, BST1, BST2, BTN2A1, BTNL8, BUB1, C10orf90, C16orf96, C19orf67, C1QL4, C1QTNF12, C1QTNF4, C1QTNF6, C1QTNF8, C1orf141, C1orf159, C1orf21, C1orf35, C2, C2CD2, C2orf42, C2orf81, C3, C3AR1, C5AR1, C5orf15, C9, CA5A, CABP2, CACHD1, CACNA1B, CACNA1C, CACNA1H, CACNA1I, CACNA2D1, CACNA2D2, CACNA2D4, CACNB4, CACNG2, CACNG4, CACNG7, CACNG8, CACTIN, CADM2, CADPS, CALML4, CALY, CAMK1D, CAMK2B, CAMK2G, CAMKK1, CAMKMT, CAMTA1, CAPN15, CARD11, CARD9, CARMIL2, CARNS1, CASKIN1, CASZ1, CBFA2T2, CBFA2T3, CBS, CBX6, CBX8, CCBE1, CCDC102A, CCDC12, CCDC13, CCDC144A, CCDC148, CCDC154, CCDC17, CCDC27, CCDC3, CCDC57, CCDC85C, CCDC88B, CCDC88C, CCDC92, CCDC9B, CCND1, CCND2, CCND3, CD2AP, CD38, CD79B, CD93, CDC34, CDC42BPA, CDC42BPG, CDH10, CDH11, CDH15, CDH20, CDH22, CDH24, CDH3, CDH4, CDH8, CDK18, CDKL1, CDT1, CDX2, CECR2, CELF2, CELF5, CELSR1, CELSR2, CELSR3, CENPA, CENPB, CEP112, CEP170B, CEP72, CEP85L, CERK, CFAP20, CFAP263, CFAP46, CFAP73, CFAP74, CFAP77, CFAP92, CFAP99, CFHR5, CGNL1, CHCHD4, CHD5, CHLSN, CHMP3, CHN2, CHRM3, CHRNA3, CHRNA4, CHST11, CHST13, CHST8, CHTF18, CHTOP, CIITA, CIMAP1B, CIMIP2A, CIROZ, CISH, CITED4, CLASRP, CLBA1, CLCN7, CLDN14, CLDN19, CLEC18C, CLEC9A, CLIC3, CLIC6, CLIP2, CLN6, CLPTM1, CLPTM1L, CLU, CLUH, CMIP, CMTM2, CNGB1, CNIH1, CNN2, CNNM2, CNTNAP2, CNTNAP3, CNTNAP4, COL12A1, COL13A1, COL16A1, COL18A1, COL1A2, COL20A1, COL22A1, COL23A1, COL26A1, COL27A1, COL28A1, COL2A1, COL4A2, COL5A1, COL5A3, COL6A2, COL6A3, COL9A2, COL9A3, COLEC11, COMMD1, COMT, COPS7A, COQ8A, CORO2B, CORO7, COTL1, CPAMD8, CPEB1, CPLX1, CPLX2, CPNE2, CPNE5, CPNE7, CPNE8, CPT1A, CPT1C, CPTP, CPZ, CR1L, CRACD, CRACDL, CRACR2A, CRB2, CREB3L3, CRHR2, CRISP2, CRISPLD2, CRK, CRTAC1, CRTC1, CRX, CSMD2, CSMD3, CSNK1G2, CSPG4, CTBP1, CTBP2, CTDP1, CTIF, CTNND2, CTNS, CTRB1, CTSZ, CUEDC2, CUX1, CUX2, CXCL12, CXCL14, CXXC1, CXXC5, CYBC1, CYFIP1, CYP11A1, CYP1A2, CYP26B1, CYP2J2, CYP2S1, CYS1, DAB1, DAB2IP, DACH1, DACT2, DAPK1, DAPK3, DAZAP1, DBH, DCAKD, DDC, DDI2, DDX1, DEF8, DENND1A, DENND2A, DENND2D, DENND3, DENND5B, DET1, DGKD, DGKQ, DGKZ, DHDDS, DHDH, DHRS2, DHRS7C, DHTKD1, DHX32, DHX35, DIP2B, DIP2C, DISP3, DLG2, DLGAP1, DLGAP2, DLL1, DLL3, DLX1, DNAAF5, DNAH10, DNAH17, DNAH8, DNAH9, DNAJB6, DNAJC7, DNM1, DNMT3A, DOC2B, DOCK3, DOCK6, DOK5, DOK7, DPEP1, DPF1, DPP10, DPP6, DPP9, DPPA3, DPPA4, DPYSL4, DRC9, DSCAM, DSCAML1, DSE, DTNB, DVL1, DYNC2I2, E4F1, EBF2, EBF3, EBF4, ECE1, EDIL3, EEF1A2, EEFSEC, EFCAB13, EFCC1, EFHB, EFNA2, EFNB2, EGFL7, EGFR, EGR3, EHD1, EHD2, EIF2B3, EIF3A, EIPR1, ELAVL1, ELAVL3, ELMO3, EMILIN2, EMP1, EN2, ENDOD1, ENKUR, ENOSF1, ENTPD1, ENTPD2, ENTPD6, ENTPD8, ENTREP2, EPAS1, EPB41L3, EPB41L4B, EPHB2, EPHB4, EPN2, EPN3, EPS8L1, EPS8L2, ERBB2, ERBB4, ERGIC1, ERN1, ERN2, ESPL1, ESPN, ESPNL, ESR1, ETF1, ETV4, EVI5L, EVL, EVX2, EXD3, EXOC2, EXOC3L2, EXOSC10, EYA3, F7, FAAP20, FAF1, FAIM2, FAM107A, FAM110A, FAM163A, FAM174B, FAM178B, FAM184B, FAM20B, FAM20C, FAM229A, FAM53B, FANCA, FARP1, FASN, FAT1, FBF1, FBLL1, FBLN1, FBRSL1, FBXL7, FBXO21, FBXO42, FBXW9, FCN1, FCRL2, FER1L5, FERMT3, FFAR3, FGF18, FGF19, FGF22, FGF23, FGFR4, FHIP2B, FIGLA, FIRRM, FKBP10, FKBP6, FLI1, FLII, FLNB, FLT4, FLYWCH1, FMNL1, FMNL3, FN3K, FNBP1, FOXD3, FOXE1, FOXE3, FOXF1, FOXF2, FOXI2, FOXI3, FOXK1, FOXN3, FOXP4, FOXQ1, FRG1, FRMD1, FRMD3, FRMD6, FSAF1, FSTL3, FTCD, FTMT, FUCA1, FUT1, FUT4, FYN, FZD10, FZD9, FZR1, GAA, GABBR2, GABRA5, GABRB3, GAD1, GAK, GAL3ST1, GAL3ST2, GALNS, GALNT17, GALNT9, GALR2, GALR3, GANC, GAS2L1, GATA2, GATA3, GATA4, GATA5, GATD3, GBX2, GCNT2, GDF10, GDPD3, GDPD5, GET4, GFRA1, GFRA4, GHDC, GIGYF1, GIGYF2, GIMAP1, GJB5, GJC2, GLI2, GLIS2, GLS, GLT1D1, GLUL, GNA11, GNA14, GNAQ, GNAS, GNG7, GPC1, GPC2, GPC5, GPD1L, GPHN, GPR132, GPR179, GPR26, GPR37, GPR37L1, GPR6, GPR62, GPRC5B, GPRC5C, GPSM1, GRAMD2B, GRB10, GREB1, GREB1L, GRHL3, GRIA1, GRIK3, GRIK4, GRIN1, GRIN2D, GRIN3A, GRIN3B, GRINA, GRK1, GRK5, GSDMD, GSG1, GSN, GTF2IRD1, GUCA1C, GXYLT2, HACD1, HACL2, HAS2, HAUS8, HCK, HCN1, HCN2, HCN4, HDAC4, HEATR1, HECTD4, HELT, HEXD, HFM1, HGD, HGSNAT, HHIPL2, HIC1, HID1, HIP1R, HIVEP3, HK1, HK3, HLCS, HLF, HMG20B, HMOX2, HNRNPC, HNRNPL, HOOK3, HORMAD2, HOXB3, HOXB4, HOXD13, HOXD9, HPCAL1, HPCAL4, HPGDS, HRAS, HS1BP3, HS3ST2, HS3ST4, HSPB9, HSPG2, HTR5A, HTRA1, HTRA3, HTT, HUNK, HYDIN, ICAM4, IDUA, IFT172, IFT80, IGF1R, IGF2BP1, IGF2BP3, IGFALS, IGFBP2, IGSF9B, IHH, IL17D, IL17RB, IL17REL, IL21R, IL25, IL2RB, IL40, IL6R, IMPA2, INF2, INHBB, INPP5A, INS-IGF2, INTS1, INTS7, INVS, IQCJ, IQGAP2, IREB2, IRS1, IRS2, IRX1, IRX2, IRX4, ISY1-RAB43, ISYNA1, ITGA11, ITGA9, ITGB2, ITGB4, ITGB7, ITGBL1, ITPKA, ITPKB, JAG2, JAKMIP1, JAKMIP3, JARID2, JPH2, JPH3, JPH4, KANSL1, KASH5, KATNA1, KATNB1, KATNBL1, KAZN, KBTBD11, KCNA4, KCNA5, KCNA6, KCNA7, KCNAB1, KCNAB2, KCNG1, KCNG2, KCNG4, KCNH2, KCNH3, KCNIP1, KCNIP3, KCNJ12, KCNJ14, KCNJ6, KCNK13, KCNK4, KCNMA1, KCNN1, KCNN3, KCNQ1, KCNQ2, KCNQ3, KCNQ4, KCNT1, KCTD1, KDM2A, KDM2B, KDM4A, KDM4B, KDM6B, KEAP1, KHDC1, KHNYN, KIAA0232, KIAA0319, KIAA0825, KIAA0930, KIAA1217, KIAA1614, KIAA2012, KIF1A, KIF21B, KIF26A, KIF26B, KIF7, KIRREL3, KLHDC7B, KLHL29, KLHL30, KLHL35, KLK6, KMT2C, KNDC1, KRT8, KRT82, KRT84, KRT86, KRTDAP, KSR1, KSR2, LAMA5, LAPTM5, LARP1B, LARP4B, LCN15, LDB2, LDLR, LDLRAD3, LDLRAD4, LEFTY2, LEMD1, LEP, LFNG, LHFPL2, LHFPL4, LHX3, LHX5, LHX6, LHX8, LHX9, LILRB1, LIMS2, LINGO1, LIPE, LLGL2, LMF1, LMNB1, LMNB2, LMNTD2, LMTK2, LMTK3, LMX1B, LONP1, LOXHD1, LOXL3, LOXL4, LPA, LPCAT1, LRBA, LRCOL1, LRFN1, LRFN2, LRFN4, LRFN5, LRP1B, LRP2, LRP5, LRRC10, LRRC25, LRRC27, LRRC3, LRRC30, LRRC32, LRRC37A3, LRRC43, LRRC47, LRRC4B, LRRC75B, LRRFIP1, LRRK1, LRRN4CL, LRRTM4, LRSAM1, LRTOMT, LSM10, LSP1, LTBP3, LTBP4, LTO1, LY6D, LY6H, LYPLA2, MACROD1, MAD1L1, MAEA, MAFA, MAFK, MAG, MAGEL2, MAMSTR, MAN1C1, MAP1LC3A, MAP1S, MAP2K2, MAP2K3, MAP3K10, MAP3K12, MAP3K4, MAP4, MAP7D1, MAPK12, MAPK3, MAPK8IP2, MAPKAP1, MAPKAPK2, MARCHF10, MARS1, MASP2, MAST3, MAST4, MAT1A, MBD3, MBP, MCAM, MCF2L, MCOLN3, MCRIP2, MDGA2, MDM4, ME3, MED13L, MED16, MED26, MED7, MEGF10, MEGF6, MEGF8, MEIS1, MET, METRNL, METTL26, MEX3D, MFN2, MFRP, MFSD12, MFSD6L, MGAT3, MGAT5B, MGLL, MGRN1, MIB2, MICAL3, MICALL1, MICALL2, MIDN, MIGA1, MISP, MIXL1, MKNK1, MKX, MLC1, MLLT10, MLNR, MLPH, MLX, MLXIP, MLXIPL, MMD2, MMP16, MMP17, MMP25, MMP9, MN1, MOB1A, MOB2, MOB3A, MOCOS, MORN1, MOV10L1, MPPED1, MR1, MRC2, MRFAP1, MROH5, MRPL23, MRPL35, MRTFA, MSI2, MSRA, MSX2, MTA1, MTAP, MTCL1, MTCL2, MTG2, MTHFR, MTMR7, MTRFR, MTSS2, MTUS1, MTUS2, MUC2, MUC20, MUC4, MUC6, MYBPC2, MYBPC3, MYDGF, MYEOV, MYH14, MYH9, MYMK, MYO15A, MYO15B, MYO16, MYO3B, MYO7A, MYO9A, MYO9B, MYOD1, MYOM2, MYOM3, MYOZ1, MYPOP, MYRF, MYT1L, NAALAD2, NACC2, NADK, NALF1, NAP1L4, NAT1, NAT14, NAV1, NAV2, NBEAL1, NBEAL2, NBL1, NCDN, NCF4, NCKAP5, NCOR1, NCOR2, NCS1, NDRG1, NDUFA10, NDUFB2, NECTIN2, NEDD9, NEFM, NEK6, NELFCD, NELL1, NEURL1, NEURL1B, NFATC1, NFATC2, NFIA, NFIC, NFIX, NFKBIB, NHERF1, NHLRC1, NIBAN2, NIBAN3, NIFK, NINJ2, NIPSNAP2, NKD2, NKPD1, NKX2-8, NKX3-2, NKX6-1, NLGN2, NLRP4, NMNAT1, NNT, NOC4L, NOL4, NOL4L, NOP53, NOS1, NOS3, NOTCH1, NOTO, NOTUM, NOX5, NPC1, NPEPL1, NPHP4, NPLOC4, NQO1, NR2F1, NR4A1, NR4A2, NRL, NRROS, NRXN1, NRXN3, NSMF, NSUN7, NTM, NTNG2, NTRK1, NTRK3, NTSR1, NUAK2, NUP37, NUTM2F, NWD2, NXN, OBSCN, OCA2, OCLN, ODAD2, ODAD4, OLFM1, OLFM2, OLFML2A, ONECUT3, OPCML, OPRM1, OSBP2, OSBPL2, OSR1, OSR2, OTOF, OTOG, OTOP1, OTP, OXT, P2RX5, P4HB, PACS2, PALLD, PALM, PAM16, PANK4, PANX3, PAOX, PAPLN, PAPPA2, PARD3, PARD6G, PARL, PARVB, PATJ, PATZ1, PAX1, PAX2, PAX5, PAX6, PAX7, PAX8, PCBP3, PCDH15, PCDH8, PCDHA1, PCDHGA8, PCGF3, PCMT1, PCMTD2, PCNT, PCNX2, PCOLCE2, PCSK2, PCSK4, PDCD1, PDE11A, PDE1A, PDE1C, PDE2A, PDE4A, PDE4DIP, PDE6B, PDE7B, PDGFRA, PDGFRB, PDPK1, PEAR1, PEG3, PER2, PERM1, PF4, PFKP, PGAP6, PGD, PGGHG, PGLS, PGLYRP1, PHACTR3, PHACTR4, PHC2, PHF21B, PHLDB1, PHRF1, PIAS4, PID1, PIEZO1, PIEZO2, PIK3C2B, PIK3R2, PIK3R3, PIK3R4, PIP5K1B, PIP5K1C, PIP5KL1, PITPNC1, PITX1, PITX2, PITX3, PKD1L1, PKD1L2, PKHD1L1, PKIG, PKN1, PKNOX2, PKP1, PKP3, PLA2G4F, PLCH2, PLD5, PLEC, PLEKHB2, PLEKHD1, PLEKHF1, PLEKHG2, PLEKHG3, PLEKHG4, PLEKHG4B, PLEKHG5, PLEKHG6, PLEKHM2, PLEKHO1, PLIN5, PLK5, PLOD1, PLPP2, PLXNA1, PLXNB2, PLXNC1, PMEPA1, PNKP, PNMA8B, PNP, POC1A, PODN, POFUT2, POGZ, POLR2M, POLRMT, PON3, POPDC3, POR, POU2AF2, POU3F1, POU4F2, PPFIA1, PPFIA3, PPL, PPM1F, PPP1R14A, PPP1R37, PPP2R2A, PPP2R2B, PPP2R2C, PPP3R2, PPP6R2, PRAG1, PRCD, PRDM11, PRDM12, PRDM14, PRDM16, PRDM2, PRDM8, PRELP, PRIM2, PRIMA1, PRIMPOL, PRKAG2, PRKAR1B, PRKCH, PRKCZ, PRKD1, PRKN, PRKRIP1, PRMT7, PRMT8, PROB1, PROKR2, PRR12, PRR16, PRR23B, PRR29, PRR35, PRR36, PRR5, PRRT1, PRRT4, PRRX1, PRSS41, PRSS53, PRSS8, PRUNE1, PRUNE2, PRX, PSAPL1, PSD, PSD2, PSG6, PSMB2, PSMB7, PSMG3, PTBP1, PTCHD4, PTDSS2, PTGDS, PTGES, PTGFRN, PTP4A3, PTPDC1, PTPN11, PTPN9, PTPRC, PTPRD, PTPRF, PTPRM, PTPRN2, PTPRS, PTPRT, PTTG1IP, PUM1, PUSL1, PVALEF, PWWP2B, PXDC1, PXDNL, PXN, PYY, QRICH2, QTGAL, R3HDM4, RAB11FIP3, RAB11FIP4, RAB17, RAB1A, RAB25, RAB31, RAB35, RAB3C, RAB3IL1, RAB40C, RAD51B, RAD52, RAD54L, RADIL, RAI1, RALYL, RAMP3, RAP1A, RAP1GAP, RAP1GAP2, RAPGEF1, RAPGEF5, RARA, RASA3, RASGEF1A, RASGEF1C, RASL10A, RAX, RB1, RBAK-RBAKDN, RBBP8NL, RBFOX1, RBFOX3, RBM38, RBM46, RBMXL2, RBP1, RBPMS2, RC3H2, RCN1, REC8, RECQL4, RELT, REN, RERE, RFLNA, RFNG, RFTN1, RFX1, RGL3, RGMA, RGR, RGS12, RGS14, RGS3, RHBDF2, RHBDL2, RHCG, RHEB, RHOF, RHPN2, RIMBP2, RIMS2, RIMS3, RIMS4, RIPOR3, RIT2, RLF, RMI1, RNF123, RNF126, RNF13, RNF186, RNF187, RNF207, RNF26, RNF44, RNPEPL1, ROBO4, ROPN1, RP1L1, RPH3A, RPH3AL, RPS6KA2, RPS6KA4, RPTOR, RRBP1, RRM2, RSAD1, RSKR, RSPO4, RTEL1, RTKN, RTN4, RTN4R, RTN4RL1, RUBCN, RUNX2, RXRA, RYR2, S1PR5, SACK1A, SAFB2, SALL3, SALL4, SAMD10, SAMD11, SAP25, SARM1, SBK1, SBNO1, SBNO2, SCAF1, SCFD2, SCGB3A1, SCN11A, SCN4A, SCNN1B, SCNN1D, SCRT1, SCTR, SCUBE1, SDC1, SDHAF1, SDK1, SDK2, SEC14L1, SEC14L5, SECTM1, SELENON, SELENOO, SEMA3B, SEMA4D, SEMA4F, SEPTIN2, SEPTIN9, SERPINB6, SETD1B, SETDB1, SF3A3, SFMBT1, SFMBT2, SFRP1, SGCD, SGCG, SGK1, SGSM1, SH2B3, SH2D3C, SH3BP2, SH3PXD2A, SH3PXD2B, SH3TC1, SHANK1, SHANK2, SHANK3, SHB, SHC2, SHC3, SHD, SHH, SHISA7, SHISA8, SHISAL1, SHQ1, SHROOM1, SIGIRR, SIGLEC7, SIL1, SIM1, SIRAL2, SIRT6, SIVA1, SKI, SKIDA1, SKOR1, SLC12A4, SLC12A5, SLC12A7, SLC16A10, SLC16A3, SLC16A6, SLC17A5, SLC22A11, SLC22A31, SLC22A6, SLC23A1, SLC24A3, SLC24A4, SLC25A22, SLC25A25, SLC25A29, SLC25A34, SLC25A39, SLC25A42, SLC25A45, SLC25A52, SLC26A11, SLC2A13, SLC2A14, SLC2A6, SLC30A2, SLC34A1, SLC34A3, SLC39A13, SLC39A4, SLC45A4, SLC49A3, SLC5A7, SLC5A9, SLC66A2, SLC68A1, SLC6A19, SLC7A10, SLC7A7, SLC8A2, SLC8A3, SLC8B1, SLCO4A1, SLFN12L, SLITRK5, SLX9, SMAD1, SMAD6, SMAD7, SMAP1, SMARCA2, SMO, SMOC1, SMOC2, SMPD3, SNAPC3, SNN, SNTG2, SNW1, SNX29, SOD2, SOHLH1, SORBS2, SORCS2, SORCS3, SORT1, SOWAHA, SOWAHC, SOX1, SOX11, SOX18, SOX2, SOX30, SOX5, SOX7, SP140, SP6, SP9, SPATA13, SPATA20, SPATC1, SPATS2, SPDEF, SPDYA, SPECC1L, SPMAP2, SPNS3, SPON2, SPPL2B, SPRY4, SPSB1, SPTB, SPTBN2, SPTBN5, SPTLC1, SRC, SRCIN1, SRD5A2, SRGAP3, SRPRB, SRRM3, SS18L1, SSBP3, SSBP4, SSH1, SSTR4, SSTR5, ST14, ST18, ST3GAL4, STAC2, STAM2, STARD3, STAT4, STAT5A, STK11, STK11IP, STK32C, STMN2, STPG1, STRADA, STX16, STX1B, SUFU, SUGP2, SUMF1, SUMO3, SUPT3H, SUSD2, SUSD3, SUSD4, SV2C, SYCP2L, SYNDIG1, SYNDIG1L, SYNGR1, SYNJ2, SYNPO, SYNPO2L, SYT3, SYT7, SZRD1, TAB1, TAB2, TAC3, TACC1, TACC2, TAF1B, TAF4, TAFA5, TAMALIN, TBC1D14, TBC1D16, TBC1D22A, TBC1D4, TBCD, TBKBP1, TBX1, TBX10, TBX18, TBX4, TBX5, TBXA2R, TCEANC2, TCERG1L, TCF21, TCF3, TCF7L1, TCF7L2, TCIRG1, TDRD9, TEAD2, TECPR1, TECTB, TEF, TENM4, TERT, TEX101, TFAP2A, TFF1, TFR2, TGIF2-RAB5IF, TH, THBS2, THBS4, THNSL2, THOP1, THRAP3, THSD4, TIAM1, TIAM2, TIGD3, TIMM13, TIMP2, TKFC, TLE2, TLE5, TLE6, TLN2, TLX3, TMCC2, TMED5, TMEM132D, TMEM132E, TMEM144, TMEM145, TMEM150B, TMEM151B, TMEM184A, TMEM202, TMEM240, TMEM248, TMEM255B, TMEM256, TMEM259, TMEM51, TMEM52B, TMEM63C, TMEM97, TMIE, TMOD1, TMPRSS11D, TMPRSS9, TMTC4, TMUB1, TMX2, TNFRSF1A, TNFRSF1B, TNK2, TNNT3, TNRC18, TNS1, TNS2, TOGARAM2, TOM1L2, TOP1MT, TOR4A, TP53INP1, TP73, TPCN2, TPK1, TPO, TPPP, TPPP3, TPRN, TPSAB1, TPSG1, TPST1, TPTE, TPTE2, TRAF2, TRAPPC9, TRARG1, TRIL, TRIM11, TRIM15, TRIM29, TRIM43B, TRIM67, TRIM7, TRIOBP, TRIP6, TRIR, TRPM3, TRPM5, TRPV4, TSACC, TSC22D1, TSC22D4, TSHR, TSHZ3, TSNARE1, TSPAN32, TSPAN4, TSPEAR, TSPYL5, TST, TTC34, TTC7A, TTC7B, TTLL10, TTYH3, TUB, TUBGCP2, TULP1, TVP23A, TWF2, TXNDC12, TXNL4A, TXNRD1, TYK2, TYW1B, U2SURP, UBASH3B, UBE2J2, UBE2QL1, UBE3A, UBR4, UCK1, UFC1, ULK1, ULK2, ULK4, UNC5A, UNC5B, UNK, UPF2, UROC1, USP2, USP20, USP31, USP36, USP42, USP48, USP49, UTP6, VASH2, VAV1, VAV2, VAV3, VAX1, VAX2, VENTX, VIPR2, VIT, VMP1, VPS37B, VRK3, VSTM2B, VSTM2L, VSX2, VWC2, VWF, WAPL, WASF3, WDFY3, WDFY4, WDR18, WDR27, WDR37, WDR59, WDR70, WDR86, WFS1, WIPF2, WIZ, WNK2, WNT10B, WNT3A, WNT7B, WNT9A, WTIP, XAB2, XDH, XKR4, XKR6, YEATS2, YIPF4, YJU2, YJU2B, ZAN, ZAP70, ZBP1, ZBTB17, ZBTB46, ZBTB7A, ZBTB7C, ZC3H3, ZCCHC14, ZDHHC1, ZDHHC11, ZDHHC16, ZFHX4, ZFP36, ZFP42, ZFPM1, ZFR2, ZFTA, ZFTRAF1, ZFYVE9, ZGPAT, ZIC4, ZMIZ1, ZNF101, ZNF106, ZNF135, ZNF142, ZNF236, ZNF263, ZNF296, ZNF329, ZNF362, ZNF365, ZNF415, ZNF423, ZNF467, ZNF469, ZNF492, ZNF506, ZNF511, ZNF516, ZNF518B, ZNF559-ZNF177, ZNF672, ZNF677, ZNF679, ZNF697, ZNF703, ZNF707, ZNF710, ZNF718, ZNF746, ZNF789, ZNF804B, ZNF813, ZNF853, ZNF99, ZNRF1, ZSCAN1, ZSCAN30, ZSCAN5A, ZYG11A, ZZEF1

Column: 13148_2020_998_MOESM1_ESM.xlsx-Table_S4-Table_S4_List_of_kidney-related_GO_biological_pathways_to_which_the_5929_DMCpGs_were_associated_using_GREAT
Genes (9): BMP4, FOXD1, HES5, IRX1, IRX2, IRX3, OSR1, PAX2, PAX8

Column: 13148_2020_998_MOESM1_ESM.xlsx-Table_S4-Unnamed_1
Genes (5): HES5, IRX1, IRX2, IRX3, OSR1

Column: 13148_2020_998_MOESM1_ESM.xlsx-Table_S4-Unnamed_2
Genes (12): CTNNB1, GATA3, GDNF, HES5, IRX1, IRX2, IRX3, OSR1, PAX2, PAX8, SOX8, SOX9

Column: 13148_2020_998_MOESM1_ESM.xlsx-Table_S6-Unnamed_2
Genes (1078): A1BG, AADACL4, ABCA2, ABCA7, ABCG5, ACACB, ACAP3, ACLY, ACOT7, ACOXL, ACP5, ACTN3, ACVR1B, ACVRL1, ADAMTS14, ADAMTS2, ADAMTSL2, ADAP1, ADARB2, ADCK2, ADCK5, ADGRA1, ADGRB1, ADGRD1, ADGRG1, ADGRL4, ADGRV1, ADPRHL1, ADRA1B, ADRA2A, AFAP1, AFG3L2, AGAP1, AGMO, AGPAT2, AGPAT3, AHRR, AIP, AIRE, ALDH1A3, ALKAL1, ALOX5, ALX1, ALX3, ALX4, AMER2, AMZ1, ANHX, ANK1, ANKHD1, ANKLE2, ANKRD11, ANKRD17, ANKRD30BL, ANKRD33B, ANKRD35, ANKRD9, ANO1, ANO7, ANXA4, AP2A2, AP5Z1, APBA2, ARAP3, ARC, ARHGAP22, ARHGAP23, ARHGAP24, ARHGAP27, ARHGAP9, ARHGDIA, ARHGEF40, ARHGEF7, ARID1A, ARL13B, ARMH3, ARVCF, ASCL2, ASGR2, ASPG, ASPSCR1, ASTN2, ATAD3A, ATG5, ATP11A, ATP2A1, ATP2B2, ATP8A2, AXDND1, B3GNT6, B4GALNT1, B4GALNT3, B4GALNT4, B4GALT4, B9D1, BABAM2, BAHCC1, BAIAP2, BAIAP2L2, BARHL2, BCKDK, BCL11B, BCL7A, BCL9L, BCR, BEGAIN, BEND6, BGLAP, BHLHA15, BHLHA9, BICDL2, BMF, BMPR1B, BNC1, BNIP3, BOLA2, BRD3, BSG, BTBD2, C11orf68, C15orf62, C1QL3, C1QTNF8, C1orf87, C2CD4B, C6orf132, C6orf62, CA13, CACNA1A, CACNA1B, CACNA1C, CACNA1D, CACNA1H, CACNA2D4, CACNG3, CACTIN, CALML3, CAMK2B, CAMTA1, CAPN15, CARD11, CASZ1, CATSPERQ, CATSPERT, CBARP, CBFA2T3, CBS, CBY2, CCDC102A, CCDC177, CCDC40, CCDC7, CCDC9, CCKBR, CCNI2, CD22, CD4, CD93, CDC42EP5, CDCA8, CDH22, CDH23, CDH4, CDH7, CDH8, CDK11B, CDK9, CDX1, CELSR1, CELSR2, CFAP161, CFD, CHAT, CHD3, CHD7, CHDH, CHLSN, CHRD, CHST15, CLASP1, CLDN10, CLDN5, CLDN6, CLEC4G, CLIC4, CLIC6, CLIP2, CNN1, CNR1, CNR2, CNTFR, CNTN2, CNTNAP5, COL11A1, COL12A1, COL18A1, COL20A1, COL23A1, COL27A1, COL28A1, COL2A1, COL5A1, COL6A1, COPZ1, COQ8A, COX7A1, CPAP, CPLX1, CPM, CPNE8, CPPED1, CPXM2, CPZ, CR1L, CRACDL, CRB1, CRB2, CRELD2, CRHR1, CROCC, CRTC1, CRYAA, CSNK1D, CSNK1G2, CST6, CTIF, CTNNA2, CTPS1, CTRB2, CTU1, CUEDC1, CUX2, CYP26C1, CYP4F2, CYP7B1, DAB1, DBH, DCAF4, DCBLD2, DCHS1, DDC, DEF6, DGAT2, DGKE, DGKQ, DGKZ, DHX32, DIO3, DIP2C, DIRAS1, DIRAS2, DISC1, DMRT2, DNAH17, DNMT3A, DOC2B, DOCK6, DOK2, DOK7, DPEP3, DPP9, DRAXIN, DRC3, DUSP22, DYSF, EBF3, ECE1, ECEL1, EFCAB5, EFNA2, EFNB2, EFS, EGFL7, EGR2, EGR3, EIF4G3, ELAVL3, ELFN2, ELMO2, EN2, ENTR1, ENTREP2, EPB41L4B, EPOP, EPS8L2, EPX, ERBB4, ERGIC1, ESAM, ESPN, ESRRG, EVI5L, EXD3, F2R, F7, FABP6, FADS6, FAM124B, FAM181A, FAM184B, FAM20C, FAM217A, FAM222A, FAM228A, FBLL1, FBLN2, FBRSL1, FBXL13, FBXL14, FBXO41, FBXO42, FES, FGF19, FHL2, FIBCD1, FIZ1, FLT1, FLT3, FMN2, FNBP1L, FOXB1, FOXB2, FOXD3, FOXF2, FOXH1, FOXJ3, FOXK2, FOXL2, FOXN1, FRAS1, FSTL4, FTCD, FUT4, FUT6, FXYD1, FZD10, FZD2, GABRB3, GABRD, GALNT9, GAPVD1, GAREM2, GARIN5B, GAS6, GAS7, GATA2, GATA4, GATA5, GATA6, GBA3, GBX2, GCK, GDF1, GDF10, GDF6, GDNF, GDPD5, GFI1B, GFRA3, GLB1L2, GLI2, GLI3, GMPPA, GNAS, GNMT, GPR158, GPR25, GPR83, GPRIN1, GRAMD4, GRB10, GRHL2, GRHL3, GRIA2, GRIN2D, GRK5, GRK7, GRM2, GRM4, GSC, GSC2, GSE1, GTF2IRD1, H1-7, HAND2, HCK, HCN2, HEPACAM, HES3, HGS, HIP1, HIPK2, HLCS, HMX1, HNRNPC, HOXB13, HOXD10, HOXD11, HPCAL1, HR, HS3ST3B1, HSF2BP, HSPA12A, HTT, HYOU1, IFT140, IGF2BP1, IGF2BP3, IGF2R, IGSF8, ILDR2, INCA1, INF2, ING5, INHBB, INS-IGF2, INSM1, IPO5, IQSEC1, IQSEC3, IRF2BPL, IRF4, IRX1, IRX4, ISL2, ITGAV, ITGAX, ITGB4, ITGB5, ITGB6, ITIH2, ITM2C, ITPK1, JPH3, JUP, KANK1, KANK3, KBTBD11, KCNA1, KCNA3, KCNA6, KCNA7, KCNAB2, KCNC4, KCND3, KCNF1, KCNG4, KCNH3, KCNH8, KCNIP1, KCNJ12, KCNK17, KCNN1, KCNQ1, KCNQ2, KDM2A, KEAP1, KIAA0232, KIAA0319L, KIAA0930, KIAA2012, KIF15, KIF1A, KIF26B, KLF13, KLF2, KLHDC7B, KLHDC8B, KLHL29, KLHL30, KNDC1, KRT8, KRT86, LAMA2, LAMA5, LAMC2, LAMC3, LAT2, LBX1, LFNG, LHX1, LHX2, LHX3, LHX4, LHX6, LHX9, LINGO1, LMF1, LMO1, LMOD1, LMX1B, LPAR3, LPCAT1, LRP4, LRP8, LRRC10B, LRRC27, LRRC4B, LRRC8E, LRRFIP1, LRRK1, LSM4, LSP1, LTB4R2, LTBP2, LTBP3, LY6H, LY75, LY86, LY9, LYL1, LZTS2, MAB21L4, MACF1, MACROD1, MACROD2, MAD1L1, MADCAM1, MAEA, MAGI2, MAMDC4, MAML1, MAML3, MAP2K5, MAP3K7CL, MAP4K1, MAP7D1, MAPK15, MAPK4, MAPK8IP2, MAPK8IP3, MARCHF4, MAST3, MATCAP1, MATN4, MBD3, MCF2L, MCIDAS, MCOLN3, MDGA2, MDM4, MECR, MED12L, MED16, MED26, MED29, MEIOC, MELTF, MEST, METAP1, METTL16, MEX3B, MFSD6L, MGLL, MICOS10-NBL1, MICU2, MIDN, MISP, MIXL1, MKNK1, MLC1, MLNR, MMADHC, MMD2, MMEL1, MMP15, MMP17, MOB2, MOB3A, MOGAT3, MORN1, MPDU1, MPPED1, MRGBP, MRGPRF, MRPL20, MSH3, MSI2, MSRA, MSX1, MTOR, MUC2, MUC5B, MUC6, MYH10, MYH14, MYO15B, MYO16, MYO18A, MYO1D, MYO7A, MYO9A, MYO9B, MYOM2, NACAD, NALF1, NAV1, NAXD, NBPF8, NCK1, NCMAP, NCOR2, NCS1, NDRG1, NDRG2, NDUFAF6, NDUFS7, NECTIN1, NEIL1, NEK6, NELFB, NEURL1, NEURL1B, NEUROG1, NEUROG3, NFASC, NFATC1, NFIC, NFIX, NHERF2, NHLH2, NHSL3, NKD1, NKX2-2, NKX2-3, NKX2-5, NKX6-2, NLRP2, NOTCH3, NOTUM, NOVA2, NPFFR1, NPTX1, NPTX2, NR5A1, NRDC, NRN1, NRP1, NRXN1, NSD1, NSG1, NUP42, NUP50, NXN, OBSCN, OLIG3, ONECUT1, OPCML, OPLAH, OSBPL5, OSGIN1, OTP, OTUB1, OVOL1, PACRG, PACSIN1, PADI2, PAGR1, PALM, PALM3, PANK4, PASK, PAX5, PAX7, PAX9, PC, PCBP3, PCDH8, PCDHA1, PCSK1, PCSK2, PDCD1, PDE1A, PDE4C, PDE6A, PDGFRA, PENK, PER3, PEX10, PFAS, PFKFB3, PFKL, PHACTR1, PHACTR4, PHC2, PIANP, PIEZO1, PIK3C2G, PILRA, PIP5K1C, PITPNC1, PITPNM1, PITX1, PKD1, PKDREJ, PLA2G2A, PLD4, PLEC, PLIN4, PLXDC1, PLXNA4, PMF1, PNPLA7, PNPT1, PODN, PODXL, POLE, POLR2J, POR, POU2AF1, POU4F1, POU6F2, PPM1H, PPP1CA, PPP1R13L, PPP1R35, PPP1R3B, PPP2R2C, PRDM14, PRDM16, PRDM2, PRDM6, PRKAG2, PRKAR1B, PRKCZ, PRKG1, PRKN, PRKRIP1, PRMT7, PROB1, PRODH2, PRPF8, PRPH, PRR12, PRR23A, PRR23B, PRR29, PRR35, PRR36, PRR5, PRRT4, PRRX2, PRUNE2, PSG3, PTAFR, PTF1A, PTGER1, PTGER3, PTGER4, PTP4A3, PTPRN2, PTPRS, PUSL1, PWWP2B, PXDNL, PYGM, R3HDM1, RABEP2, RABGAP1L, RADIL, RAI1, RALYL, RAMP1, RANBP2, RAPGEFL1, RARB, RARG, RASA3, RASD1, RASD2, RASGEF1B, RASGRP4, RBBP8NL, RBFOX3, RBP7, RCN1, RCOR2, RET, RFLNA, RFX7, RGMA, RGPD3, RGS20, RGS7, RHOBTB2, RIMS1, RIPK3, RLF, RMND5A, RNF112, RNF126, RNF220, RNF223, RNF34, ROR1, ROR2, RORA, RPA1, RPH3A, RPH3AL, RPP25, RPRD2, RPS6KA1, RPS6KC1, RPTOR, RTN4RL2, RUNX1, RUNX3, RXFP3, RXRA, RYR2, S100P, SACK1C, SACK1H, SAXO5, SBK2, SBNO2, SCAF1, SCNN1B, SCUBE1, SDC3, SDCCAG8, SDK1, SDK2, SDS, SEC14L1, SEC16A, SECTM1, SELENOP, SEMA4D, SFRP1, SGK2, SGPL1, SH3GLB2, SH3TC1, SHANK3, SHC2, SHISA7, SHISAL2A, SIK1, SIM1, SIM2, SKI, SKOR1, SKOR2, SKP1, SLC12A5, SLC16A5, SLC16A8, SLC18A3, SLC24A4, SLC25A12, SLC25A47, SLC26A1, SLC2A14, SLC35D3, SLC35F3, SLC38A10, SLC5A5, SLC6A1, SLC6A19, SLC6A5, SLC7A10, SLC9A1, SLC9A3, SLC9D1, SLIT3, SLX4, SMAD6, SMAP2, SMARCA2, SMARCA4, SMIM24, SMYD3, SNRNP70, SORBS2, SORCS2, SORT1, SOWAHA, SOX10, SOX11, SOX17, SOX7, SP6, SPATA21, SPEF2, SPEG, SPEN, SPG7, SPHKAP, SPIRE2, SPON1, SPTBN2, SRCIN1, SRRM3, SRRM4, SRSF3, SSBP3, SSTR1, SSU72, ST14, ST3GAL3, ST8SIA3, ST8SIA5, STAC2, STAT6, STBD1, STK40, STRA6, STX11, STX16, STXBP2, STXBP5L, SUMO3, SV2C, SYN3, SYNDIG1, SYNE1, SYNGR1, SYT10, SYT7, SYTL1, SZRD1, TAB1, TACC2, TACSTD2, TAFA5, TANGO6, TARDBP, TAS1R3, TBR1, TBX1, TBX15, TBX2, TBX4, TBX5, TCERG1L, TCF24, TCF3, TCHP, TCIRG1, TCL1A, TDRD9, TEKT3, TENM4, TENT5B, TERT, TFAP2A, TGFA, TGFBR3, THAP3, THOC7, TIMP2, TJP2, TLCD4, TLE1, TLE5, TLR9, TLX2, TLX3, TM9SF4, TMC6, TMCC2, TMEM132D, TMEM203, TMEM235, TMEM255B, TMEM259, TMEM82, TMIE, TMPRSS2, TMPRSS9, TMTC4, TMUB1, TNFRSF1B, TNIP2, TNNI3, TNR, TNXB, TOP1MT, TOX2, TP53, TP73, TPCN2, TPGS1, TPO, TPTE, TRAPPC3, TRIM58, TRNAU1AP, TRPC7, TRPM2, TRPM4, TRPV3, TSFM, TSKS, TSPEAR, TTBK1, TTC34, TTLL10, TUBGCP6, TULP1, TVP23A, TWIST1, TXNRD1, U2SURP, UHMK1, ULK1, UNC5B, UNC93A, UNCX, UNKL, URI1, USP44, UTF1, UTS2R, UVRAG, VAV1, VAV2, VAX1, VENTX, VGLL3, VIPR2, VPS8, VWA1, WASF2, WDR18, WDR38, WDR43, WDR88, WIZ, WNT3, WNT5B, WNT7A, WNT7B, WT1, WWC1, XAB2, XXYLT1, YARS1, ZAP70, ZAR1, ZBTB46, ZBTB7A, ZBTB8A, ZFP28, ZFYVE28, ZFYVE9, ZGPAT, ZIC1, ZIK1, ZMIZ2, ZMYM6, ZNF160, ZNF28, ZNF467, ZNF469, ZNF497, ZNF513, ZNF516, ZNF518B, ZNF529, ZNF541, ZNF589, ZNF628, ZNF662, ZNF689, ZNF703, ZNF707, ZNF74, ZNF787, ZNF789, ZNF791, ZNF831, ZNF843, ZSCAN31, ZSCAN5A, ZSWIM5

Column: 13148_2020_998_MOESM1_ESM.xlsx-Table_S7-Unnamed_4
Genes (18): AEN, BMP7, CYP26C1, DISP3, GRIK3, INPP5A, LHX9, LIME1, MDGA2, RADIL, RESP18, SIGLEC1, SLC6A2, SMAD7, TBX15, TPCN2, VIPR2, ZNF469
